Paper: PMC7021791 (part 2 of 5)
Source: Rummagene, which extracts columns of genes from supplementary tables. Genes are given as human symbols even where the study used another organism, and not in the table's order.

Column: 41467_2020_14639_MOESM2_ESM.xlsx-Table_S8-Unnamed_5
Caption: 472 melanoma patients for whom RNA-seq data and patient outcome were available (Supplementary Table **1**)  Supplementary Tables
Genes (1984): PPP1R12A, TAF5, MED13, MYG1, NKRF, MVD, FBXO21, NCOA1, INTS8, PTPRK, SURF6, JADE3, RPS3, KLHL17, MKLN1, PKN1, HINT1, EIF3E, IFT43, FKBP8, MICA, UBE2F, UGGT2, WDR81, RHOC, SEC23IP, LIN9, SRF, FLOT1, RB1CC1, TMEM33, DPCD, SKIC8, SPTAN1, SETD3, FAM219B, NKIRAS2, LOXL3, NSA2, UBXN6, TAF8, DDX39B, FKBP5, GUK1, RNPEP, VPS8, FBF1, AIRIM, EIF3K, TAPBP, RNF216, SEC16A, IFRD2, MCTS1, DDX5, KDM1A, CACNA1G, FMNL3, CLPB, STK24, MPRIP, SNX24, EHD1, STARD3, ARHGEF7, DAAM2, RBM26, ZNF710, HEATR1, RBIS, ACACA, ESD, CENPK, SETDB2, RNF166, CDC14A, STRA6, DNAJC6, AHI1, SRSF7, CALR, SUCO, TPR, RPS9, LSM8, SDC3, UBE2B, CCT3, KXD1, KLF10, ATG2A, GPN1, EXOSC2, NUP50, MLC1, THOC6, EXTL3, RTN4, ELAC2, FAM3C, DIMT1, LDAH, ING2, PRDM4, MRPS27, REPIN1, RAD51, MTCL2, HSD17B4, HEATR6, TAF15, BCAP31, ARFGAP2, ZFTRAF1, AP5Z1, DDX18, RBM4, LRRC41, PPP3R1, SLTM, EID1, CD58, CHEK2, KYNU, FIS1, MCRS1, LMNA, TUBA1B, TANC2, TNS3, FUBP3, AUP1, HECTD4, MGRN1, ERI3, SGO2, SLC36A1, CCHCR1, PCM1, CISD2, ISY1, APH1A, TXNL1, DHX29, ALDH16A1, ZBTB43, SRP14, TMEM59, POGLUT2, PXMP2, RARB, PSME4, CPSF3, DNTTIP1, FBXW11, MAX, COMMD7, EDRF1, ELAPOR2, NBEAL2, PIK3CB, MANEAL, LONP1, XPO5, CDH2, YTHDF3, SUZ12, RPS13, DNAJB5, MED11, CALD1, BACH1, USO1, YY1, INO80E, PPWD1, PPFIA1, RIPOR1, FST, DHX9, NELFE, RPL7, GABRB3, ZSWIM8, SDF2, NR2F6, HAT1, KLF16, DNAJB6, EYA3, SAE1, PSMB9, COBL, GLYR1, TMTC3, SLC22A8, IARS1, NHSL1, PHLDB1, CHD4, DTWD2, TRIR, RNF213, CBL, ARPP19, LRP12, TSNAX, SRSF3, NOL6, PRKAA2, LRRC42, ACY1, BBS2, ECPAS, NSD1, THUMPD1, TIMM50, GSK3A, SASH1, PPA2, ARMC9, RNF4, HNRNPA1, GLT8D2, MRPL43, GNL3, MAPK8IP1, FKBP9, ADAR, TMA16, SHC1, XTBD1, DHX58, PRXL2B, SMG9, TESC, FAT1, PAK1, MYLIP, TOMM22, TCOF1, DNTTIP2, INTS3, DMTF1, NDUFA5, SPTLC2, NOP58, UBL5, MED10, CNN3, RBM22, RALGAPB, RBMS3, HNRNPAB, SYK, SLC33A1, GMPR2, PELO, RPS11, ATP6V1F, ODF2, MYH9, HDAC1, PROSER2, TOX4, CCDC59, DDX1, YJU2, RPRD1A, PSMD9, LEO1, FRYL, DMXL2, BNC2, YWHAH, CCT8, KAT5, SLC6A6, USP54, SF3B2, BTG1, VPS52, SLC75A1, VDAC3, SERPINE2, STK11IP, SMARCD2, ITGB1BP1, CCN1, CHCHD6, DRC10, OSBPL9, DPP8, MED8, NUDT5, RPL36, PRKAR1A, HSPE1, WAC, LARP1, APMAP, CPNE1, GMPPA, CTR9, CDC42EP3, SHKBP1, SNRPN, PMS2, BRD4, RABL2A, BLZF1, SPAG5, BTAF1, MAP9, ECE1, HGH1, NAA10, RBBP6, AVL9, RAD23B, MYOF, BAG6, IFT38, FARSA, PPTC7, PPM1M, DIS3, PCYT1A, DCTN2, GRHPR, SLC30A5, WDR6, WDR18, OSBPL3, SPACA7, DNAH2, SMC3, ATP5MG, TUSC3, TXK, PHF13, IFFO1, CNBD1, TNPO2, FEZ2, BBS4, XPO1, EYA4, ADH5, HARS1, ECT2, TNK2, RBM5, ATF7, IDE, NACA, ARID1A, PSENEN, COL12A1, UBP1, MLEC, GET3, EPS15L1, CEP128, AAMP, SEC61B, CPT2, HES1, RPA2, MOV10, HGS, CC2D2A, C1QBP, RASA3, VRK2, PPP5C, CSTF2, DHX15, HMG20B, LSM5, PSMC6, ATRN, GTF2F1, UBE2J2, FBL, GBA1, ASB6, COG2, THOC5, RPUSD1, STX12, ANAPC15, ITPR2, RABEP1, TMEM245, NUB1, MATR3, RALGPS2, FOXK2, EXOC6B, AGBL5, PLEKHB2, MAD2L2, ATP5MK, NEK6, PLPP2, FRMD4A, PEX1, USP19, RAB11A, MLX, CLIP4, ZBTB17, WDR3, SPPL2B, TMOD3, SEC11C, TMED9, RBM47, FIBP, PARVB, POLR1A, HUWE1, ZNHIT2, CACNA2D1, NPEPPS, TPP1, PDCD5, SNW1, GTF3C4, PPA1, HCFC1, PTPRF, NAA20, CCNL2, RIOK3, KLHL9, PTOV1, ARCN1, CAPRIN1, METTL2A, COPZ1, SNX17, SECISBP2L, G3BP1, U2SURP, LLGL1, ANXA1, HSPBP1, RWDD4, UXT, WBP2, ILRUN, CCAR1, NMRAL1, GOLPH3L, PDPK1, ATP2C1, WDR77, SRP72, TNKS, ACOX3, CADM4, ELF2, CCDC57, HBA2, VIL1, EI24, SNX2, ZNF35, ALG8, PHB2, MED25, VAMP2, FNIP1, PABPC1, TBL3, MMP8, UNG, ATP5PD, MED12, API5, DCAF1, TENT4A, ALG3, FAF1, FAM169A, CDK6, AP2M1, BCL2L12, MAGED2, PUS1, CNDP2, KAT8, FN1, ACBD6, VARS1, RCC1, SET, GSTM1, LOC102724159, FADS1, SPECC1L, RASAL2, GTF2IRD1, HLA-A, GPAT3, INTS13, CETN3, SCRN1, VMA21, DHX16, SMPD4, CEP57, IKBKB, CLPTM1L, MANBA, TVP23C, CLUH, STRAP, FDFT1, RPL9, GUSB, OMA1, UROD, MRPL15, TBC1D31, BBS7, MSH2, SCP2, PSMD6, GPI, PHKA1, EXT2, MRPS18B, DEGS1, DBF4, PUM1, FBXO22, FRMD6, PIGW, ERCC3, IQCB1, CENPU, RBM28, TACC1, RPS2, KDM5A, DDX51, H1-10, PPP2R1A, PIGS, IFNAR1, PRDM15, HPCAL1, PRCC, CCN2, SCAP, NOC4L, STT3B, TXNL4A, BRD8, DHX35, LIG1, UQCC5, RAB10, MAN1B1, HSPA14, ZMYND10, ATP11C, SERPINB8, RPS27L, MAP4K4, FCF1, CSNK2B, MT-CO1, BAP1, PCCB, FSBP, NUSAP1, NUDC, RPL13A, PPIH, ZUP1, CNBP, PRR11, TUBE1, LMNB1, EED, DHPS, TWF2, WIPF2, DSN1, NTHL1, ATP5IF1, PFDN5, SLMAP, SORCS1, USP24, MYO18A, JAK1, IVNS1ABP, SPG7, RNF20, RPSA, TBCA, PSMD10, AHSA1, ZNF143, MCM7, EPB41L2, CBX3, CIT, NDRG1, SOX4, TTYH2, UBL7, SUPT20H, RCN2, MCM2, GNAI1, RPL35, FYTTD1, BCAP29, SCO1, SPCS2, RAPH1, BZW2, RPS29, PCBP1, KIFC1, DDX24, ZMYND11, RGL3, UBA1, CAPZB, RO60, EEF2K, PUF60, FNBP1L, TADA1, C11orf96, NDUFA11, SARAF, FYN, ETFA, HYCC1, YIPF5, IPO5, PLEKHA5, ZIC1, GSE1, ASXL1, LAMA4, OCIAD1, HADHA, USP11, LYPLA2, MRPS17, GPX1, ZMAT3, PDIA3, PIAS2, TNRC18, SLC15A3, DNAJC18, NOP14, RSL1D1, COPS5, ORAI2, USP8, PHF19, PPP4R2, MTNR1B, SPAG9, RCL1, IFT122, DNPH1, TNC, KIF11, TLK2, AKIP1, MBD4, MED24, NUP214, IPO11, SNTB2, SYNRG, SRP9, CHD9, GIPC1, NEK7, HSPA1A, KMT2C, POLD1, BLTP2, CCNB1, RPS7, SYNE1, LYPLA1, GLMN, CAV1, LTAP1, BMS1, FAM120A, PARP10, MCL1, ERRFI1, TGM2, DUS2, PAQR7, MYO10, RPS3A, FBXL5, DPYD, UBE2Z, SOX5, MPDZ, NBAS, SNX1, ITGA7, TEP1, MED27, PSMA2, ELP3, IL12A, CAD, KIF13A, HIPK1, TERF2, SLC39A14, STK3, DCAF13, AKT2, DDX60L, SCN1A, CIAO2B, RPS8, LAMB2, IFI44, EIF4A3, KDM5C, CDKN3, DNAAF5, TTC13, LAS1L, HIF1A, ELF1, USP28, PFDN4, ATPAF1, LATS1, C12orf57, NDC1, CASP8AP2, EIF3H, HNRNPM, EDEM1, SNRPD2, RUBCN, RBM7, SSBP2, DPY19L1, PTCD3, TARS3, CD96, HK2, TYK2, GSTM3, ISOC1, CNOT8, BLOC1S1, ARPC1B, DCUN1D1, EZH1, SDCBP, BRCA1, OAS3, RLF, GAPVD1, SEMA4C, PSMD13, METTL1, CCNE2, SPIN1, CRTC3, EPB41L3, TARDBP, CTNNA1, FAM171B, PARVA, SF3A3, PSME3, ABCE1, SSR2, ACADVL, ELOC, TNNT1, AP2B1, ARHGEF18, CXXC1, VAC14, IQGAP1, ASH2L, WFIKKN2, PLD3, E2F4, FMO4, NOL8, TCF7L2, ATM, GPRC5A, PEX5, EIF4G2, NCAPG2, ISCU, OBSCN, DEK, SPAG16, POLR1C, COASY, PPP2CB, IFT46, CIRBP, RPL17-C18orf32, SDE2, MNT, MAZ, CIZ1, SRGAP2, PCBP2, NPTN, ZNF146, ZBTB38, TRPC3, UBE2E1, ZNF772, ANO6, EEF1A1, VPS45, UBXN1, RPS5, CDC20, HBP1, FHL2, PRPS1, BTBD3, RACK1, DEDD, YWHAQ, ETV1, SESN2, TRRAP, PAFAH1B1, FCHO2, ITGB5, TRIO, FHAD1, FSD1, CHMP2A, KCTD15, ACTN1, KIAA0586, ECD, DGKD, HELZ, NMD3, GPNMB, TXNRD1, HIBCH, CRNKL1, DNM3, ANAPC5, PAQR5, RETSAT, RRBP1, FZR1, ARL15, RAB7A, USP3, OS9, ANP32E, HNRNPF, SNX4, VPS26A, NUP37, GLOD4, RDX, NDC80, APP, STING1, PDCL, HLA-C, WDR36, WDR82, PFDN1, DDX56, VMA22, CAP1, PHF8, PAN3, LIG3, TNRC6A, CCNI, PRR14L, KCTD10, ATE1, ALDH1A3, PSMD1, VPS33B, PIGO, KIAA0319L, IQGAP3, ZMYM3, SLX1B, ELP1, ZMYM4, PACS1, WDR26, LGALS3BP, PPFIBP1, SORCS2, HPF1, TSPAN4, RPLP0, SGSM2, NARS1, TRAPPC3, IFI16, KIFC3, GABARAP, TKT, NPAS2, ORMDL3, NFIX, WDR43, SDAD1, MAGEA11, MTMR2, FERMT2, GPC1, TRPC1, OGA, FRG1, DNAJC11, WWC2, USF1, RBM39, DRC4, DENND6A, NUMA1, DNAJC10, HNRNPC, BCAT1, HSPA5, CEP192, ANKZF1, SSH2, SLC16A1, PPP1CC, RPAIN, SLC4A5, HPS5, NCOA2, PXN, NIPAL3, FBXL3, PMM1, PSMB7, NAA38, PDP1, COPS7A, IRF3, COPG1, DEXI, RAP1GDS1, TECR, NAV1, REPS1, RBP2, CNOT6, FDPS, HSDL1, PTPN3, POP5, KNL1, RBM8A, RPL24, COG5, INPP5B, RUNX1, EMC7, POLR2B, MBIP, CCND1, SAMD1, AP2A2, CFL1, CCS, BFAR, CHP1, PPP6R3, DOCK4, XPOT, LARP4, LMNB2, ODC1, BRMS1L, POLM, BTF3L4, LINS1, BLTP3B, EIF3B, PPP2R2A, EEF1G, DDB1, PLIN2, TRIM28, SCRIB, TRIM26, NDUFB10, NQO1, TXLNA, CLINT1, HLA-DRA, ENOSF1, ROGDI, POLE, ANKRD28, KDM4C, INTS2, MTHFD2, NISCH, SLC25A17, UTP4, RAD51C, SMNDC1, NPC1, CEBPB, CUL2, ARHGAP12, HMGXB3, SYNE2, RAP1B, RALY, PHLDA1, CREM, QKI, GNB2, INTS7, UBR5, CASP5, AXL, TSTD2, PYROXD1, DCAF8, MICOS10, TRAP1, RADX, IPO4, FAM32A, STXBP1, ERBB3, JKAMP, CDCA3, PSMF1, TRIT1, ATP6AP2, OGG1, PAQR4, NBEA, RIOX1, HGSNAT, AGAP1, HEXA, MORF4L1, CDSN, TMEM79, TASOR, HNRNPL, GPR155, DRAP1, ACTR2, LRR1, NOP53, FUS, EIF3G, LSM12, FRMD5, EIF2AK3, NACC1, ADD1, FOXO6, DHX30, COA8, BZW1, PPM1G, FLNA, MKRN1, SIDT2, BSCL2, PCID2, DNM1L, COG8, RIC1, WWTR1, SPAG7, RPL27, HLA-DPA1, PSME2, UTP11, BUB3, SGK1, CSE1L, RMC1, SNTA1, C19orf53, TMEM161A, LPIN2, TXNDC12, FOXN2, COPB1, GNPAT, YME1L1, CCT5, CAPNS1, DHX8, PBK, TSEN34, SRPRA, IFITM3, MED16, IQCH, NEDD9, ABCA10, DAB2, TEX30, PPARG, ATF7IP, MCRIP1, TET2, BEST1, TBCEL, CAV2, PKN2, MRTO4, APLP2, EGR4, FAM47E, PSMD11, ATG101, GRB2, TYW2, PIK3C2B, TPGS2, MRPL19, MYO19, SH2D4A, SNX5, RBPJ, SH3KBP1, FAIM, CARM1, SETD5, MYH14, SEC13, KDM7A, TRIB3, TNRC6B, ACTN4, RPL3, DHX57, DDX6, SRPRB, SLC4A1AP, AASDH, APC, CHST11, EML2, ANXA2, RBM34, PFKFB3, SYMPK, USP4, PMM2, THOC1, THYN1, STAU1, RPS6KC1, LSM10, SKP1, DOT1L, GFPT1, BCLAF1, HNRNPR, DNMBP, COPB2, LY6K, RPL8, ZMYND8, TBL1XR1, ATP6V1H, GPR3, CLIC1, ROBO1, TAF1B, LSG1, PI4KB, GPX4, ZDBF2, NRF1, MARF1, AP2S1, FTH1, SYNCRIP, ZFHX4, PLK2, NOC3L, OGFOD1, CPSF1, ABHD2, ESPN, TCHP, XPO6, BRD9, PPP1CA, STAT3, WDR47, RAB13, MAPKAPK5, UBE2S, FERRY3, CIAO1, PPCDC, DHX36, ZC3H14, YEATS4, TMEM248, WDR27, TTC19, SIK2, PRKAR1B, SF3B4, PRPF31, TPM3, CROCC, CDR2, SLC3A2, GTSF1, ARHGAP5, RBPMS, RPRD1B, C1orf146, ODF2L, RAD54L, DOK4, NOMO1, ANKRD54, METAP2, BTBD1, SETD2, CCPG1, PRDM10, UBAP1, EMG1, PATZ1, SMAD6, ARPC3, ALG9, MAP4, AAAS, BLM, PTBP3, DTX3, TMEM259, PDE4D, INTS11, IST1, SMG1, DDX46, DEMA1, LRCH3, STAT6, MRPL2, TTLL8, MPZL1, MTA3, ZNF655, PRKDC, CTNNAL1, TEAD1, PEX3, CDK2, NUP155, FBXW9, TUBGCP2, RAB5A, PRTG, FKBP3, DNA2, IFI30, SNRNP25, GGPS1, GCN1, RPL10, NIP7, CERS2, MEGF11, POLR2C, TIMP1, ABCB8, HLA-B, CLASP2, ATXN2L, SRXN1, PRIMPOL, PRXL2C, CHD8, XIAP, RBM6, PAM, CBX6, HLA-DQB1, MRE11, USP9X, ROCK2, RAD23A, GMNN, MORN2, RASSF8, EIF1AD, GAMT, CHST14, ADCY3, CWC22, PTPRT, VMA12, OTUD5, NAA50, HSPD1, TRIB2, RBBP8, ILF2, MET, ATP2A2, NFE2L2, MRPL21, ZNF529, STK32B, ZNF324B, WDR5B, RRM2, PSMD2, TRIOBP, ARB2A, LIPC, EIF3C, PLEC, KIF2A, EXOC6, TCF20, PIEZO2, GIT2, CAND1, KLHL22, MTMR14, RNF34, PHF14, ARL6IP4, MCM5, BUD23, PRR7, STAG3, PSMC3, TIPIN, RFTN1, PTBP1, TRAM1, TMED7, UAP1, TMLHE, VMP1, PPIB, ABL2, DAPK3, MTCH1, SSX2IP, ELL, CDCA2, ADK, UTP18, WDR35, TMEM67, NUDT9, NPC2, PPME1, RACGAP1, COG7, MX1, KCTD3, NME7, PCNA, MAP3K7, RUMY1, CTTN, CBX5, TPRN, RNASEH2B, RPS6KA1, TCF3, FBXO17, MCM10, SREBF1, POC1A, SNX27, H3-7, GTF2I, COPS2, ZPR1, NSMCE2, TUBB, POLR2E, DAP3, MTX1, RABAC1, POLRMT, WDR25, RPL37A, STX18, PALM2AKAP2, CHD1L, MDM2, NLGN3, SPOPL, EIF4G1, GID8, OARD1, LDHA, TIA1, CRTAP, RCAN1, MALT1, GGNBP2, TTC17, SMTN, LANCL1, PITPNM1, OTUB1, B2M, FBXO11, KDM2A, MYD88, SESN1, RPL31, LRIG3, EMSY, LCOR, SNX33, APAF1, SLC19A1, SPRYD3, AURKA, EHBP1, TRMO, ZMYM2, CUL4B, PYGL, TANGO2, ZFP14, PACSIN3, BTBD9, RPL15, TOM1L1, RPL18A, COX5A, NADSYN1, PLOD3, TCAF1, PABPC4, SFPQ, NFE2L1, ERCC6L2, UHRF1, MFSD8, RBFOX2, CDH19, AFF4, PARPBP, GRAMD1B, PPP1CB, SLC25A29, HM13, LAMB1, RHOT1, CSDE1, GPATCH8, DAZAP1, DDX19A, KLHL42, BPTF, LDLR, USP32, IER5L, SLC35F5, APOO, AGO1, GSPT1, ROCK1, SNAPC2, TMX2, PSMD7, PLEKHG1, SETD4, CPNE5, LONP2, PTPN11, EWSR1, GPAA1, TRIM4, EXPH5, LEMD2, VEZT, TRIM2, ELOVL6, FEN1, FUZ, CIROP, NKIRAS1, CDK5RAP2, WDR46, TYW1, PHF3, FAM162A, DLG1, ELOA, CTSV, FKBP10, CDC37, COG4, GPS1, PHF23, NPRL2, ABI2, E4F1, ELP4, DNAJB4, CCT2, ALDOC, METTL21A, RAN, ECHDC1, APBB2, TRAPPC14, TRIM11, SURF4, DIAPH1, STAT5A, DDIT4, STRN4, TPP2, CSRP1, ID4, DDOST, SBNO2, NAT10, CHAF1A, CDC27, UBE2H, FAM177A1, CUL4A, UBR7, PARP12, CIITA, ZNF296, HSPB1, AP1M2, DDX42, DLEC1, KLHL5, UBQLN1, MORN1, RPS6, PSMB8, ZBTB35, BORCS5, EEA1, BCAR3, RMND5B, POLL, CHUK, ZC3H13, UNKL, ACTR6, PHF10, TIPARP, EIF3I, TROAP, ALDOA, MELK, CTNND1, SON, PIGG, CNOT9, ARHGDIA, IWS1, CDIN1, CCNQ, NLK, UCHL5, TXLNG, PLK1, GANAB, G2E3, PSMA7, CHPT1, MLF1, SARNP, ZBTB40, CCDC25, CEP41, SRPK3, PEDS1, NHERF2, CHD2, AGPS, CHKA, POLA1, CLSTN1, RFTN2, ADPGK, CKS2, GNB1, MYO1B, CUL1, FJX1, CCNH, RPLP1, SLC39A6, TRAPPC4, LBR, TMED10, GYS1, THADA, BSG, NCKIPSD, RGP1, MAU2, MBOAT7, GTF2B, PANK3, TIMM44, HMCES, BTF3, TBX3, RPL19, ATRIP, NMRK1, SDHAF2, PHLDB2, BIN3, COX7A2L, NONO, NRBP1, CDC73, CAMSAP2, SSR1, SPHK2, GDAP2, ACAD10, MED30, RBM15, FASN, KIN, TAF6L, PKP3, CCDC93, POLR2G, SYNM, SELENOF, IMPDH2, CIC, CHMP7, KNSTRN, PSMD8, SQSTM1, TRIB1, PKMYT1, SLC9D1, CTNNB1, NME2, SMC1A, TSC22D1, FOXJ3, LRFN4, CNTNAP3B, CACNA1S, SNAPC4, AMPD2, IER2, SETDB1, UPP1, KLHDC10, DDX3Y, PLCD3, WDR12, USE1, ERCC2, TPX2, NDUFB9, TCTN3, SMC4, PFDN2, IMMT, NT5DC1, NCOR1, POMT1, MED23, NCLN, CRBN, TNFRSF1A, PTAR1, BRK1, LPCAT1, LSM14B, EBF1, BCKDHA, RBMX, FOXM1, ARHGAP23, ASNS, CTNND2, PIH1D1, RPS17, ANKHD1, ZNF573, GOPC, DMXL1, CDK4, EIF2A, SLC25A39, SAMD8, KDM4B, PRH1, PKM, MCM6, ESCO2, COQ5, PITHD1, KLF9, SPG11, NFKBIE, POLR2D, DCT, DNAJA2, NOL11, CCNDBP1, LIMCH1, ACAP2, CALM1, PNRC1, FBXO3, NPM1, CAVIN1, RPS19, CS, PEA15, EDC3, NDEL1, WDR45, XPNPEP1, RPL29, GBE1, MRPL52, KRIT1, HNRNPU, HYOU1, SSU72, REEP4, RPS15, SACM1L, TJP1, SMAP2, TPM2, PDCD6, DNAH14, P3H4, RBBP7, ZNF267, PRIM1, EMC1, QTRT2, ATXN2, MT-CO2, POLR3A, ZBED5, PDCD2, DTL, PSMC5, SKA1, PSMA6, DDX21, VPS53, AK2, PRRC2B, RPRD2, RHOT2, VDAC1, EMC8, IBTK, LDHB, GSTT1, CEP170, SNX14, SLC7A10, CABIN1, STK4, TSLIG1, TCF12, NFKB2, NOP10, USP7, STAT1, SKA2, ATP5F1A, CEP89, MRPL17, GULP1, RHOA, ZNF451, TEX10, ARPC1A, ARID2, HDGFL2, RNF114, PPP2R3C, CDKN1C, PSME3IP1, HNRNPLL, TBCB, RPL22L1, NCOR2, AKAP8L, ZNF100, EIF3M, ADAM17, STMN2, SKIC2, UBE2A, MLH1, PPHLN1, COPS6, HNRNPK, AKT3, KLHL8, RAD21, HPS1, CKAP5, RPL4, RSBN1, ZNF717, OFD1, KEAP1, CDK9, TIAL1, RUSF1, SRP54, TXNIP, CELF1, RPN1, POLR3C, CDK12, FANCC, NGDN, ACOX1, PUS7L, PAICS, TXNDC15, ETFB, IRF1, VPS11, CKB, RALA, GPD1L, MYL6, BRAP, GPATCH4, ZNF614, RPS23, DST, ETF1, FNDC3A, PUM3, HNRNPD, ZNF669, ACSL4, PRKAG1, PLS3, LZTFL1, TAP2, MINK1, SNX30, VGLL4, TAGLN2, PBRM1, ARMC8, ZFAT, RRAGA, MEF2C, DOCK5, SAMD4B, UBAP2L, PSMA4, HEY2, NFATC1, FAM161A, PRNP, COPG2, TP53, RFX5, MAP3K3, METTL25, PEPD, TIMMDC1, RAB29, TOP2B, OBSL1, SSH1, RAD51AP1, ICE1, BECN1, TTI2, EFHC1, SIGIRR, ITPK1, SORD, CDK7, CNOT3, SEC24C, HMGN1, METTL26, ARRDC1, IMP3, DTD1, NCDN, RMDN3, HNRNPUL1, MIA, MFSD12, WDR54, ZNF426, DKC1, ZMIZ2, MEPCE, CCNB2, ATRX, COX4I1, VPS35L, RPL35A, YTHDC2, THOC2, NAP1L1, NUP88, PLA2G15, PLEKHG3, HMGCL, ELAVL1, VAT1, TOP2A, DDX27, HLTF, PROS1, CENPN, CCND3, SNIP1, PFDN6, GOSR1, SOCS6, CDC16, COMMD4, APOL2, GCC2, NOB1, UFSP2, TDG

Column: 41467_2020_14639_MOESM2_ESM.xlsx-Table_S10-Unnamed_5
Caption: 472 melanoma patients for whom RNA-seq data and patient outcome were available (Supplementary Table **1**)  Supplementary Tables
Genes (1608): GBP2, SRXN1, CLIP1, IMPACT, MBNL2, ASNS, WDR26, FBXO21, IMMT, CAP1, CAPN3, CBX3, UBA52, FUBP3, CIB1, APTX, NOP53, RAB14, ELAC2, UBN1, MGLL, RBP2, SPAG7, MRPS7, HDAC9, NIFK, SLC39A13, IGSF3, ADCK5, EP300, SIPA1, MRPS2, SSR1, NOL7, GCC1, HK2, UHRF1, VPS26C, ABCA1, MBOAT7, GNB2, RPS24, NUCB1, LRRK2, PDSS1, FUNDC2, ARPC5, ACTR10, GREB1, RAB38, TBCD, SRPX, UBE2B, ZFTRAF1, AP3M1, AHSA1, TRAK1, AIFM1, ZC3H11A, MED7, SF3B4, ILF2, MPDZ, PDCD4, THADA, PTPRF, ECT2, DHX38, CILK1, GDI2, ID2, DDX56, RIPK2, ST8SIA1, STAC3, PHF3, C7orf25, SLC61A1, MTX1, TXNL4A, RPL35A, PHF2, MYH10, CHEK2, SETX, ERBB3, SETD7, RPS16, LMF2, CUL1, RAB10, DCPS, PPP1CB, XRN1, TAF2, DDX11, TCEAL9, XPO1, ATXN2L, CHERP, EXOSC5, IBTK, ELMO2, IARS1, CGGBP1, CEPT1, LRCH4, MBP, AP5Z1, TRAF3IP2, SMARCD2, PRRC2C, INTS8, ABTB2, TEP1, MAD2L2, LAMB2, LMCD1, RPLP1, USP7, HAGHL, DDX27, DHX16, RIF1, WIPF2, HNRNPA1, SUN1, IKBIP, FKBP3, DOCK4, SAGE1, HARS1, MTA3, VWA5A, HAX1, RASA4, PWP1, GOSR1, PFDN1, CILP, CHD3, USP54, STUB1, SP140L, TNFRSF1A, SF3B3, RPL27A, MAP4K4, CHEK1, SON, TRIOBP, RPL35, THYN1, SKA2, TRIM2, HBEGF, ASAP1, PNO1, IQGAP1, NBR1, ITIH6, RBM25, COPG1, COL14A1, PRNP, PHLDA1, TANC1, CERS1, POLR1A, AUP1, PEBP1, DKC1, TARS1, SPTLC2, RGS4, RIOK3, HACL1, PES1, CD109, AAR2, DHX57, RPL3, PPP2R5D, RPS9, EEF2, MAGED2, NENF, HEXB, CPSF2, FKBP4, XPOT, MSX2, EEF1D, MTCH2, NQO1, TTF2, PXDC1, DONSON, MAML1, ATL3, RO60, MYBBP1A, OAS1, USP9Y, UBR4, ARSB, ARID2, PLEC, LAMB3, DHX30, EIF3M, WDR6, NAV1, SERF2, PRMT1, CPNE9, BZW1, NUAK2, IMP3, SLF2, RACK1, ECPAS, TMBIM6, NDUFB4, ETFA, PAK1, USP19, TCF3, DHX8, FARP2, NUSAP1, PELI3, ACOX3, ACTG1, RPTOR, CPSF7, MYH9, LACTB, CCHCR1, XPC, EIF4G1, PARP9, STAT6, SKAP2, ELF2, ZBTB40, NT5C3B, ATXN10, SNX3, ZBED5, CSTF2, RPLP0, STK3, SPDL1, SF3A1, GEMIN4, KDM2B, ISG20, SC5D, STXBP4, MBD2, CPNE1, ERGIC3, MTX2, DSG1, DVL1, ANXA1, CFAP36, BCL9, UBOX5, PTPA, PBX3, PDE4C, BLZF1, TRIM9, PPP1CA, TAF7, SP100, GTF2H3, GMDS, H2AZ2, SKP1, NACA, ACBD3, TACC3, UQCRQ, NOLC1, DNAJC16, DDB1, NFE2L1, TMEM231, ASPH, LTBP1, GFM1, LENG8, ANKH, WARS1, SLC39A14, TTC3, CCT2, HYCC1, YY1, TOR1A, ETNK1, MGRN1, SYK, RSBN1, TFRC, HM13, QSOX1, LMF1, ILF3, OPHN1, GMNN, USP28, ANXA2, ABCF1, ABHD14B, FBL, COPE, MLH1, PDCD5, ANKRD17, SUGP1, COG8, TSN, ITPA, DTX3L, UBA1, CCND1, EEF1G, HOXA4, IFT27, RPL14, EIF3E, PCM1, BRI3, NDC80, CNOT3, EXT2, ORMDL3, CBLL1, OST4, GOLGA4, SMARCE1, LAMTOR5, TRADD, CDC6, GPRASP2, KHSRP, PPIA, DUS2, GNL3L, WDR1, ROCK2, INF2, BCLAF1, ATRX, BTBD2, MMS22L, GDAP1, CCDC178, CCNT1, FSAF1, PRC1, SND1, CAND1, TUBB3, P2RX7, CKAP5, RMND5B, COL16A1, BRK1, ARL6IP1, GDAP2, NDUFS7, RBMS1, BAZ1A, VPS39, HACD3, NAA16, CHTOP, GRIK2, PEA15, MKRN1, PBRM1, PCBP2, HPS6, RPL37A, NOP56, CCDC93, GSPT1, DCXR, IFIH1, IFRD1, DDX42, CAD, LRCH3, DAO, MSH6, IL12A, SRP9, ALDH1A3, MIDEAS, ENY2, ATP5F1A, ATM, LMO4, PLCG1, DERL1, VIRMA, IFIT3, DARS1, UBR5, GDF15, CSDE1, WNT5A, MYO10, TMX2, MRNIP, GMPR, RPS3, AP2M1, ARF5, CHRAC1, DDX21, DACH2, TMX3, S100A6, PARP10, TSLIG3A, IFT43, RETSAT, BACH1, G2E3, POLR2F, ITIH5, RPL15, CHD5, LYPLA2, KDM4B, PON2, PDS5A, CHAF1A, LAMC1, CDC73, MAP4, AP2B1, DENND6A, ATP6AP2, CD99, AAAS, HSF1, PLK2, EPHB6, CKS2, CRBN, H3-3B, AIFM2, KDM5B, ACAA1, TOP2A, UBQLN2, TCF25, RNPEP, MPHOSPH10, ARPC1A, CAMSAP2, SNAP29, AKAP6, NOMO1, ACOX1, UQCR10, DNAH17, DNMT1, NSUN2, SPG11, CPSF1, NEB, DAD1, ID4, BIRC2, DRAP1, MTR, LEMD2, TMEM33, FLNA, SPAG9, TTI2, ZFP36L1, PNKP, STMN1, PSME3, RPUSD4, SMOX, CDK7, WDR46, AAMP, UHMK1, GNL3, SMAD2, SRP14, RAB8B, MAF, ZNF302, PALS1, ARNT, TRIB3, RNF20, TMCO1, NIPBL, NCBP1, ANP32E, ACTR2, FANCI, EDNRB, ABI2, ZFAND5, CDCA5, VGLL4, RPL19, BRAT1, TNPO2, SDK1, TCF20, CAVIN1, EIF3K, SET, RBM4, UTP20, SFSWAP, RBM23, ARFGAP2, ARHGDIA, KXD1, ESYT2, NPL, RIPOR2, CSNK1A1, COTL1, SIL1, TJP2, CSRP1, P3H4, TXLNA, SESN1, ZNF136, NAV3, OSBPL9, CASP4, APOL3, PYGL, STN1, NEK6, SSU72, TRIM22, ST3GAL4, RPS6, OTUD5, TECR, APMAP, PARK7, EDC4, SNAPC2, ARCN1, OFD1, DDB2, HAUS2, TMTC2, VPS35L, SLC25A23, RHBDF1, ASPSCR1, ACTN4, HIP1R, RCAN1, CHL1, PTGFRN, PPHLN1, GANC, USPL1, PDE12, EID1, TAP1, PDP1, CEP63, FBXL5, DRG2, RRP8, UTP18, PPP6R3, EHBP1, MRC2, CCNB1, ALDOA, UBTF, RND3, ANKZF1, GLYR1, TIPARP, COA3, SDC4, SEC11A, SSR4, CIRBP, MOV10, ARPC3, CEP290, BLTP2, TUSC3, ATP5PB, IER3, STAT3, MYL6, UCN2, RMDN1, WDR47, SAMD4B, IFI30, ORMDL2, TLE4, PRR11, BTF3, SYNE2, ZNF362, SIAH1, FGF13, CRACD, SEC14L5, TNPO1, HEPH, USP10, NCOR1, TAF8, SENP6, MCM6, LAMA4, WDR82, FKBP10, CRTAP, EHD3, NTRK1, ATF6B, RIT1, FRS2, EEF1E1, FRMD4A, SMC3, SMTN, GCN1, APC2, MMRN1, HABP4, ATRN, DDIT3, HNRNPC, RBM14, HSPB1, HEBP1, ADAM19, KAT2B, CRYAB, TRPC1, DHRS3, TNRC18, NUDT4, FDPS, TMEM259, HMG20B, PA2G4, NFAT5, FMNL2, ATXN2, PECR, BAG4, VDAC1, LYRM1, G3BP1, HMCES, TIMP3, OCIAD1, ARL4C, MCM5, INTS12, GPD2, FRMD6, GBP4, DPM1, CREBZF, GSTP1, MORC2, CALU, HINT1, KIF11, CIAO2B, CSTF1, PELP1, ZEB1, PARP4, PHB2, SIPA1L1, LIN7A, SPC25, DDX3Y, PPP1R3A, HSPA5, TOLLIP, AGRN, C5orf15, TIMP1, KIT, LCP2, SSPN, ENO1, SYNE1, POLR3A, UBE2K, LDHB, APEX1, TNC, PAPOLA, IWS1, CORO1C, HNRNPF, AP3D1, LAP3, DDX59, TUBGCP5, VMP1, MAVS, TPK1, CORO1B, NDUFS8, PPA1, DHFR2, FLII, SRA1, CRLS1, KIF1A, HMCN1, RPN2, UBD, SHMT2, DHRSX, SCYL2, WDR3, IRS2, MX1, KANSL3, NFIC, NIBAN1, CNTNAP4, ITGB3, RB1, AAK1, C1orf198, TAF9, PABPC1, AP2S1, BANF1, SUPT5H, RRM1, PLA1A, NCAPD2, CUL4B, ABCE1, ANO6, PRKAG1, DCAF17, STARD5, TIMM50, COPA, GNB5, FXR1, NACC1, RPS4Y1, SLC25A3, NUDC, TCN2, ARPIN, TAMALIN, HACL2, HSD17B4, OSBPL1A, TRAPPC2L, MED25, DHPS, DCUN1D5, MLX, SCP2, STAU1, CD44, CLVS2, APOOL, MT-ATP6, GSTA4, ECE1, CEP170, MRPS17, SLC15A4, SPCS2, NFIX, UAP1, UBA7, KLHL5, PROX1, PCCB, CDC16, GBP1, TFG, AMZ2, TPP1, PPP4R3A, ZFR, FGD4, MT-CO1, CCDC91, HMGN1, TCTN1, ASCC2, GPN1, TOP2B, TP53BP2, TOMT, RPAP3, CDK6, TPM4, VAPB, BCAP31, PUSL1, ATP2A2, NUP160, SVIL, ALG9, LSM7, TRAPPC14, NCLN, SASH1, UBE2D3, SDE2, SLC3A2, LONP2, UBA6, NEFL, DTNBP1, UBE2A, KIF4A, ST13, CRNKL1, CDK5RAP3, ZNF662, NRF1, TPR, LYST, CNN2, ETV5, CDK4, CDC5L, ATP5F1E, AGGF1, ZNF292, RBM34, KCNK4, KCTD3, SREBF1, PPM1A, FAT4, STT3B, TCEA1, NUCKS1, UQCC5, PCBP1, NOB1, IREB2, THOC2, LYRM2, RTN4, SNRPA1, BUD23, PDIA3, RFX7, CLP1, EXOSC10, AHCTF1, APC, ITPKB, TOP6BL, TP53, NUP93, SFXN5, TOP1, ACSL1, COPG2, SNX6, RNMT, NAXE, PRKD1, BICD2, FREM1, PFN2, EMC7, ABHD2, TSC22D3, ZNF827, PROSER2, CLUH, SNTB2, H2AJ, EMC1, ZNF106, CIZ1, MRPL27, RBCK1, CYP20A1, AMFR, FLNB, NUMA1, MECP2, TNKS, ADAT1, XIAP, CNOT10, RIMKLB, CD81, DDX18, TMEM68, CTNND1, TBX2, INTS5, FRMD8, CELF1, BRD4, HNRNPL, WDR62, IPO9, CDSN, CDK12, FYTTD1, CASC3, ACSL4, UBFD1, CTTN, NDUFC2, ARRDC1, MSL3, BTG1, CUTA, HAUS1, CENPB, SYCP1, ILKAP, PLK3, CADM4, STIL, GPX8, PHF20L1, PTBP1, SNCA, POLR2J3, SUZ12, ABCD1, PTMA, FERMT2, SH2B1, ZNFX1, RPL7, DMXL2, UBR1, KIRREL1, ELAVL1, ITM2B, ARL6IP5, CUL7, DNAH9, ARMC9, MORC4, FHDC1, ISG15, CYGB, ESD, NFRKB, PSMD1, CNTNAP3, TPX2, GLE1, FOXC2, NUP155, PTPRS, STK17B, PTTG1, GBF1, ZC3H4, POMP, MIA2, ADAR, PER1, USP4, LOXL3, GPAT3, PGM3, ROCK1, AKAP9, XRCC5, HMMR, IMPDH2, HNRNPM, MTOR, ITPR1, ASCC3, PI4KA, U2AF1, IRF1, SUPT6H, MTERF1, MTSS1, AKNA, TXNIP, AVL9, NPM1, MAPKAP1, CUBN, TJAP1, ERCC2, CARD16, IFI27, RBM12, RALY, ERCC3, TRIM24, NRP2, TAF1B, AP2A1, CPSF6, DEK, KIF5B, MED17, TSR2, RPL5, BEX5, SRPRB, KDM1A, DCTN4, ANKS3, CKAP4, MFN1, RBM42, KAT2A, COPS8, SLFN5, METAP2, RFTN2, POLR2B, DHX9, MBTPS2, REEP3, CSF1, CHCHD6, NME2, NUFIP2, DHX37, GIT2, PLOD3, PDCD11, RPS11, MFSD1, SLC1A4, KANK2, MYO5A, NR4A1, NUP88, AP1G1, PDCL3, SRPK1, STT3A, HTT, RPS7, EPS15L1, PPFIBP1, ANLN, DEGS1, EIF3G, MTMR10, ASH2L, FBXO11, TNKS2, DBNL, TOMM7, NF1, URGCP, NUP62, HEXA, TBX3, PSMD7, ATG101, RPL27, SPEN, MDN1, NFYA, PTX3, DHCR24, TRIP12, CHST14, YPEL5, KANK1, UQCRC2, PLIN3, DCUN1D1, HACD1, PDIA5, TTC8, DUT, CUZD1, RBM28, POLR2C, PSME2, TAF12, TMED3, CEP57, NEDD9, WDR45B, ICAM1, UPF1, METTL3, REPIN1, DNM3, MORF4L2, NUF2, STIM1, BOLA3, PFKFB4, SIK2, CTSV, TMED9, LMNB1, TMOD3, DPY19L3, GANAB, PPP1R7, CASP2, STK10, PDCD10, LDOC1, HIPK1, KIFBP, UNC80, LOXL2, PPIC, H2BC12L, SFPQ, KMT2A, FAM120C, UPP1, MYO1B, GNPAT, AP1S1, OAZ1, ETFB, NMI, CLIP4, SSRP1, SMC1A, WDR11, PCGF2, MAFF, TRIP4, SRGAP1, UNC50, MVP, IKBKG, SACM1L, FAM20C, FCRLA, GTSE1, NRIP1, PARP1, SMC4, GART, UBE3B, DPYSL3, PINX1, DHX58, HSPA14, TOB2, RANBP3, C6orf58, TRMT1, RINT1, PIGB, HELZ2, RBMS2, EIF3H, NELFA, PUM2, SYNM, MOSPD2, MAPK7, DPP7, EBNA1BP2, ATF4, ASTN2, MAP2K2, ATOH8, KHDRBS3, POLR1B, PSMD3, RASAL2, ETF1, PFDN6, SMPD1, SNX14, CTR9, GTF2E2, ADAM9, NOP10, WWTR1, SDAD1, PACS1, LRP2, NACC2, FOXJ3, P3H2, SNRNP70, ATP6V1H, CFAP298, DDX5, STIM2, CHMP2B, EDC3, ODF2, RGS10, HNRNPU, STARD3NL, EIF3B, PSMF1, LGMN, TP53RK, SKIC8, GPX1, PARD3, DMTF1, DHX15, RRAGC, GRHPR, CCDC88A, TAOK1, GSK3B, ARHGAP5, PCBP4, PLK1, RAD21, WNK1, ECHDC1, BST2, ERAP1, WDR74, RPN1, FHAD1, PUM1, UROD, ABCF3, TARDBP, PRKD3, ELOA, MORF4L1, LIMA1, SCFD1, CMC2, DCT, FMN1, PTH2, DAAM2, ARPC2, TSSK2, ABCF2, TPM1, GRINA, CAPRIN1, A2ML1, IGBP1, PAQR4, MIA, STAT1, PXN, SCAF11, ZXDC, HERPUD1, NONO, SELENON, FAM162A, CANX, DIMT1, MAP9, LOXL4, DRG1, SLC35E1, AEBP1, NBN, TRIM33, EPC2, RNF181, FAS, AIMP2, BIRC6, DTD1, DDX60, TOMM22, PSMA4, RPL9, MCM9, HJURP, LMAN1, SAMD9, PTOV1, RPL18A, ANK3, S100A1, APOL2, HLTF, PSMD11, CNOT2, CLIC1, MX2, SELENOT, RBM43, PBK, MRTFB, GSDMD, VPS33A, OLIG2, HUWE1, FZD1, G3BP2, CARS1, DHRS2, ADRM1, RBM12B, OPA1, SMC5, RPS15, PHF19, DGAT2, TUT7, GPAA1, MAX, HERC2, CHIC1, PTK2, ADCK2, TRIO, RAB18, CHST4, SMAD3, C19orf53, KLF6, NIP7, COPS2, API5, NUP42, ZER1, CTSD, CCNI, IFT81, FOXP2, LIMS1, CSPG4, ICE2, PRPF40A, SH3KBP1, BCCIP, LMNA, BDH2, SLC24A5, PMS2, DIDO1, PPIB, FBXO7, MCM4, RPL22L1, PJA2, VCAN, SGK1, ACSL3, IL3RA, ALG8, RTF1, L3MBTL2, PRRX1, MGST3, AZIN1, FASTKD4, GRB2, QTRT1, NUDT3, RBBP4, ELF1, ASXL2, L3HYPDH, STAT2, PKN1, MED19, ZNF646, STAU2, DHX36, UBAC2, SURF6, EDF1, PUS7L, MYO1E, DLG5, FAM111A, TRAM2, UNK, CDC25C, RPS3A, ZMIZ1, SEC24D, RPL18, SLC37A3, DLST, SCAF8, RFC5, SHC1, NFKBIB, ATP6V0E1, NBAS, FERMT3, HERC6, NDUFB5, TRIP11, GYG2, TMED4, CTDNEP1, LANCL1, GABARAPL1, SMIM20, PGAP1, RPS5, FRYL, NAMPT, GPM6B, BIN3, NIN, RBBP7, PI4KB, FXYD5, ANXA5, AHCY, FOXO1, CDK9, AGAP3, FAM193A, BCHE, CLEC11A, HNRNPUL1, TCTN3, COPB1, UBE2T, PANK2, TUBG1, LARP1, APOO, WWC2, FAR1, RASA2, STIP1, KIF3A, PIH1D1, SAR1A, RIC3, SRRM2, PFKP, BICD1, RAD18, PCSK5, MLXIP, DOLK, SQSTM1, RPL32, PFDN5, COPS7A, ATOX1, NPTXR, MED10, RPS21, TAP2, PSME3IP1, NCBP2, GSTK1, DCTN1, CFL1, MLLT11, PCNX4, SNX30, SF3B2, IFI6, MYC, ARF4, AQR, CTNNB1, CDK5RAP2, SAP30, AFAP1, PRKAR1B, MUL1, CLASP1, DVL2, HIF1A, TMEM175, PSMD8, GIPC1, COPZ1, PARG, SRRD, PAWR, AURKB, TTF1, ATP6V0D1, MITF, EXOC6B, MT-CO2, TRRAP, NMRAL1, TYK2, POP1, SRSF6, PLSCR2, PDE1C, PSMG4, EXTL1, PEX14, CHMP1A, KALRN, FASTK, NME6, HLA-DPA1, SEC61A2, AP3M2, EIF3I, TMPO, PHKA1, MOB1A, MYO9A, CHUK, SOX10, COX7A2, DDX24, ARHGAP33, SP3, EIF2B2, RAMP2, CLCC1, OTUD4, ANAPC5, METTL5, ENOX1, CAMTA1, PIN4, SLC26A3, RRBP1, POLDIP3, GNPTG, OSGEP, NIT2, CTSL, PCNA, PUF60, NAA10, BTAF1, LSM14A, TRPV2, TWF1, PSMC3, USP11, BRCC3, M6PR, GLB1, ENC1, ATR, RCAN2, CLSTN1, PHF23, ZNF143, PMVK, ATP6V1E1, MOXD1, FCAMR, PML, TK1, SARAF, ALDH7A1, IPO8, EIF3L, TDRD7, PROS1, ATP6AP1, NOP58, SLC9D1, BCAR3, MOCS3, KICS2, PLEKHA4, LIG1, OAS3, MTHFSD, SPTBN1, FN3K, PREX1, GAS2L3
